Gene lists read by software from the paper's tables and supplementary files (Rummagene). Names were converted to human gene symbols, whatever the organism studied; row order is not kept.

Genes (16): ENO2, FASN, FBP1, GAPDH, HDAC10, HDAC2, HDAC3, HDAC5, HDAC7, HDAC8, HK2, LDHA, PKM, SDHA, SDHC, SUCLG1
Column: v1.xml-Table_1-Unnamed_0

Genes (10): ACO2, FAS, FASN, G6PD, GAPDH, HDAC1, HDAC4, HDAC6, PGM1, SLC2A3
Column: v1.xml-Table_1-HDAC

Paper: PMC13633251
